Paper: PMC9949196
Source: Rummagene, which extracts columns of genes from supplementary tables. Genes are given as human symbols even where the study used another organism, and not in the table's order.

Column: media-2.xlsx-Supplementary_File_1-Nearby_Genes
Caption: in Supplementary Fig. 5, and results for every noteworthy CpG site are listed in **Supplement File 1**
Genes (90): ADGRV1, AHRR, APOF, ARHGAP12, BBS9, C9orf40, CALCOCO2, CCDC57, CDH10, CHLSN, CHRNB3, CIT, CLMB, COPS5, CXCR4, CXXC4, DCAF4L2, DHRS9, DNAJB6, DNASE2, DPEP2, DRC8, EDN3, EEIG1, EEIG2, EXOSC9, FGFR2, GLI3, GSS, HADH, HAGHL, HIPK1, HMGN2, HPD, IGFBP7, IRF8, KCND3, KCTD2, KLRC4, KREMEN2, KY, LMF1, LYN, MANBAL, MARF1, MAST3, MBD1, MGRN1, MYLK4, MYO9B, MYOG, NDUFA10, NLK, NME5, NTNG2, OAT, OSBPL5, PACS2, PCOLCE2, PDK2, PGM1, PLEKHB1, PLXNB2, PNPO, POLD3, PTPRN2, PXN, RAP1GAP2, REC8, RHBDF1, RHOU, RIN3, RNF222, SEMA7A, SOCS3, SOX5, SPRED1, SPTAN1, STAMBP, TBC1D16, TEX2, TMEM132A, TNRC6C, TP63, TRAPPC9, UCP3, USP7, ZFPM1, ZNF486, ZSWIM6
